Gene lists read by software from the paper's tables and supplementary files (Rummagene). Names were converted to human gene symbols, whatever the organism studied; row order is not kept.

Genes (9): SFRP4 GATA4 RASSF1 CDH1 APC DKK1 SFRP5 SFRP2 MGMT
Column: v1.xml-Table_1-Function

Genes (5): CHFR RUNX3 ADAMTS1 SFRP1 MLH1
Column: v1.xml-Table_1-Unnamed_1

Paper: PMC3955098
